Paper: PMC8236611
Gene lists read by software from the paper's tables and supplementary files (Rummagene). Names were converted to human gene symbols, whatever the organism studied; row order is not kept.

Column: mmc5.xlsx-Sheet1-Unnamed_1; mmc5.xlsx-Sheet1-Unnamed_3
Genes (55): ABCC5, ADH1C, ALDH1A1, ALDH1A2, ALDH3A1, APOE, BCL2, BDNF, BLK, CD19, CDA, CEL, CES1, CGB5, CP, CSF2, CYP1B1, CYP2E1, DSCAM, EPHX1, FGFR2, GCLC, GFAP, GLI1, IL11, IL1A, ISG15, KCNH2, KCNJ11, MDK, MMP1, MS4A1, MUC2, MYB, MYCN, NFE2, NOS2, NR0B1, NRG1, PGD, PTCH1, PTGS2, PTHLH, RARB, RARRES1, RET, RORB, SLC29A2, SLC2A4, SPP1, TG, TH, TUBB2A, VCAM1, VEGFC

Column: mmc3.xlsx-Upregulated-Supplementary_file_2_Complete_list_of_DEGs_between_HNSCC_with_ADRB2high_SLC6A2high_ADRB2low_SLC6A2low_expression
Genes (867): AADAC, ABCA13, ABCA2, ABCA3, ABCC5, ACBD7, ACTL8, ADAM22, ADAM23, ADAMDEC1, ADCY5, ADD2, ADGRB1, ADH1C, ADH7, ADM2, ADRA2B, ADRB2, AFF2, AGR2, AJAP1, AKR1C1, AKR1C2, AKR1C3, ALDH1A1, ALDH1A2, ALDH1L1, ALDH3A1, ALOX15, ALPP, ALX1, AMOT, AMY1A, ANKLE1, ANO4, ANXA13, AOAH, AP3B2, APCDD1, APLN, APOC1, APOE, AREG, ARFGEF3, ARHGAP24, ARHGAP4, ARHGEF26, ARK2C, ARL14, ARNT2, ASB9, ASPN, ASRGL1, ATP12A, ATP13A5, ATP2A1, ATP6V0E2, B4GALNT4, BANK1, BCAT1, BCL2, BDNF, BEND5, BEX2, BIRC2, BLK, BMP2, BMP7, BPIFC, BTBD16, BTNL9, C10orf67, C1QTNF3, C20orf204, C3orf70, C6orf15, C7, C8G, CA2, CABYR, CACNA1B, CACNA1D, CACNA2D1, CACNB4, CAND2, CAPN14, CAPS, CASP14, CAV1, CBS, CCBE1, CCDC136, CCDC190, CCDC74A, CCDC74B, CCDC78, CCDC85A, CCL19, CCL26, CCN5, CCN6, CCSER1, CD19, CD200, CD207, CD22, CD72, CD74, CD79A, CD79B, CDA, CDH16, CDHR1, CDSN, CEACAM5, CECR2, CEL, CELF6, CES1, CES3, CFAP300, CFAP58, CFAP92, CGB5, CGN, CGREF1, CHDH, CHI3L1, CHIT1, CHPT1, CHRDL1, CHST6, CHST7, CHST9, CILK1, CILP, CIMAP1C, CLDN10, CLDN3, CLDN8, CLEC2L, CLGN, CLIC6, CLU, CLVS1, CMKLR2, CMYA5, CNGB1, CNNM1, COCH, COL11A1, COL17A1, COL19A1, COL21A1, COL4A4, COL4A6, COLEC11, COLGALT2, COMP, CP, CPA4, CPLX2, CPXM2, CR1, CR2, CRB2, CRCT1, CRMP1, CSF2, CSMD1, CSPG4, CTCFL, CTSE, CTSS, CTTNBP2, CWH43, CX3CL1, CXCL14, CXCL17, CXCR1, CXCR5, CYP11A1, CYP1B1, CYP26A1, CYP26B1, CYP27A1, CYP27B1, CYP27C1, CYP2E1, CYP39A1, CYP4F11, CYP4F3, CYP4X1, DACH1, DAPL1, DCHS2, DEFB103B, DEFB4A, DEPTOR, DHRS2, DIO3, DIPK2A, DIRAS2, DLEC1, DLGAP1, DLX1, DLX2, DLX3, DLX4, DLX6, DMRT2, DMRT3, DMRTA2, DNAH5, DNASE1L2, DNER, DPT, DSC1, DSCAM, DSG1, DSG4, DUSP2, DYNC1I1, EFR3B, EGF, ELAPOR1, ELAVL2, ELF3, ELN, EMID1, ENKUR, ENPP6, EPB41L1, EPCAM, EPGN, EPHA7, EPHX1, EPS8, EPYC, EREG, ESPNL, ETV1, EYA1, EYA2, F3, FA2H, FABP5, FADS2, FAM171A1, FAM178B, FAM184A, FAM221A, FAM25A, FAM3B, FAT3, FAXC, FBN3, FBP1, FDCSP, FETUB, FGF12, FGF13, FGF14, FGF19, FGF5, FGFBP1, FGFBP2, FGFR2, FIBCD1, FIGN, FLRT2, FLRT3, FMO3, FNDC5, FOLR3, FOSB, FOSL1, FOXA1, FOXD3, FOXH1, FOXJ1, FREM2, FSTL3, FSTL4, FTL, FXYD6, FZD7, GABRB3, GABRP, GAGE2B, GAGE4, GALNT6, GARIN5B, GATM, GCHFR, GCLC, GCNT2, GDF15, GDPD2, GFAP, GFRA3, GJB2, GJB6, GLB1L2, GLI1, GLS2, GLYATL2, GNAZ, GNRHR, GOLGA7B, GPAT2, GPC3, GPC4, GPLD1, GPR143, GPR160, GPRC5B, GPRC5D, GPX2, GRIA3, GRIN2A, GRIN3B, GSTA1, GSTM2, GSTM3, GSTM4, GSTM5, GUCY2C, GULP1, HAP1, HAS1, HBA1, HCLS1, HEPHL1, HES5, HEY1, HHEX, HID1, HIF3A, HLA-DQA1, HLF, HOXA9, HOXB3, HOXC13, HPN, HS3ST4, HS3ST6, HSF2BP, HSPA12A, HSPB6, HTR1D, HTR7, HYDIN, ICA1, ICAM4, IFFO2, IFNK, IGFBP5, IGFBP6, IGFL1, IGFL2, IGSF10, IGSF11, IKZF3, IL11, IL17RB, IL17REL, IL1A, IL20, IL24, IL33R, IL34, IL38, ILDR1, INA, INHBA, INSM1, IQCN, IRAG2, IRS4, IRX1, IRX6, ISG15, ISM2, ISYNA1, ITGA11, ITGA3, ITGBL1, JAKMIP2, JAKMIP3, JCHAIN, JHY, KANK4, KATNAL2, KCNE3, KCNH1, KCNH2, KCNJ10, KCNJ11, KCNK10, KCNK2, KCNS3, KEL, KIAA0319, KIF12, KIF1A, KLHDC8A, KLHL23, KLK5, KPLCE, KRT1, KRT10, KRT13, KRT14, KRT15, KRT16, KRT19, KRT2, KRT20, KRT3, KRT36, KRT6B, KRT6C, KRT7, KRT75, KRT8, KY, L1CAM, LAMA3, LAMB4, LAMC2, LCE3D, LCE3E, LEF1, LETM2, LGALS4, LGALS7B, LGALS9B, LGALS9C, LGI3, LHX1, LILRB4, LIPC, LIPG, LIPH, LMO4, LONRF2, LOXL4, LRIG1, LRRC4, LRRN1, LTF, LUZP2, LYZ, M1AP, MANSC1, MAOB, MAP1B, MAP7D2, MCF2L, MDK, MECOM, MEGF10, MEI1, MEIOB, MERTK, MEX3A, MFAP4, MGAT3, MGST1, MICAL2, MLXIPL, MMP1, MMP10, MMP11, MMP13, MMP28, MMP3, MORN3, MPPED1, MRAP2, MS4A1, MSI1, MT1M, MTARC1, MUC13, MUC2, MUC20, MUC4, MUC5B, MUC6, MYB, MYCN, MYEF2, MYH11, MYH14, MYH7B, MYLIP, MYO16, MYO3A, MYO3B, MYO5C, MYO7B, MYRF, NAALADL2, NAV3, NCAM2, NEFH, NEXMIF, NFE2, NGF, NHLH2, NIPAL4, NKAIN2, NKX2-3, NKX3-2, NLGN4X, NOCT, NOS2, NPTXR, NR0B1, NR2E1, NR3C2, NR5A1, NRCAM, NRG1, NRN1, NRTN, NRXN3, NSG1, NSUN7, NT5E, NTN1, NTRK2, NTS, NTSR1, NUP210, NUPR1, NWD1, OCA2, ODAM, OGN, OLFM1, OMD, OTUD1, OTX1, OXER1, OXGR1, P3H2, P4HTM, PAEP, PANX2, PAQR5, PARM1, PAX1, PBX1, PCDH19, PCDH7, PCDHA4, PCDHGC5, PCLO, PCOLCE2, PCP4, PCP4L1, PCSK2, PDE3B, PDE6B, PDGFRL, PDIA2, PEG10, PENK, PGD, PGLYRP4, PHGDH, PHYHD1, PI16, PIANP, PIK3AP1, PIK3R3, PIP5K1B, PIPOX, PIWIL2, PKDCC, PLA1A, PLA2G2D, PLAAT3, PLAC8, PLCB4, PLCD4, PLCE1, PLCH1, PLEKHG4, PLIN4, PLK2, PLLP, PLP1, PNCK, PNLIPRP3, PNMA3, PODN, PODXL2, POMC, POU2AF1, POU2AF3, POU3F1, POU4F1, PPARG, PPBP, PPM1H, PPP1R1B, PPP1R9A, PPP2R2C, PPP4R4, PRELP, PRG4, PRKAA2, PRKD1, PRKX, PRND, PROC, PRR15, PRR15L, PRSS21, PRSS23, PSG4, PSG5, PSORS1C1, PTCH1, PTCH2, PTGIS, PTGS1, PTGS2, PTH2R, PTHLH, PTN, PTPRT, PXYLP1, PYGM, QRFPR, RAB42, RAB6B, RAET1G, RANBP17, RAPGEF3, RARB, RARRES1, RASL11A, RASSF9, RBP4, REPIN1, RET, RGMA, RGS20, RHBDL3, RHOD, RHPN1, RIMKLA, RIMS3, RIPPLY3, RNASE7, RND2, RNF150, RNF183, RNF212, RNF222, RNFT2, ROBO2, RORB, RPRM, RUNDC3A, S100A12, S100A7, SACK1A, SACK1E, SALL2, SAMD12, SBK1, SBSPON, SCGB1A1, SCGB2A1, SCIN, SCN2A, SCN2B, SCN4B, SCN9A, SCNN1A, SCUBE2, SCUBE3, SDR9C7, SEPTIN3, SERPINB12, SERPINF1, SERPINI1, SFRP4, SFTPA2, SFTPD, SH2D5, SH3TC2, SHC4, SHISA2, SHISAL1, SIGLEC8, SIX4, SKAP1, SLAIN1, SLC10A6, SLC16A14, SLC16A2, SLC22A1, SLC22A3, SLC27A2, SLC29A2, SLC29A4, SLC2A4, SLC35F3, SLC35G1, SLC38A4, SLC44A4, SLC47A1, SLC47A2, SLC4A11, SLC5A10, SLC60A1, SLC6A11, SLC6A2, SLC6A4, SLC7A2, SLC9A2, SLC9A4, SLCO4A1, SLCO4C1, SLIT2, SLITRK6, SLPI, SMC1B, SMCO2, SMOC2, SNX31, SORCS2, SOST, SOSTDC1, SOX2, SOX21, SOX30, SOX5, SPDYC, SPEF2, SPIB, SPINK6, SPIRE2, SPOCK3, SPP1, SPRR2B, SPRR2E, SPRR2G, SPRR3, SPTLC3, ST6GAL2, STAG3, STAP1, STEAP4, STK32B, STOX1, STXBP6, SULF1, SUSD4, SV2A, SV2B, SVIP, SYCP2, SYNDIG1, SYNE4, SYNGR3, SYNPO2, SYT2, SYTL5, TAF7L, TBX4, TCF15, TCHH, TCL1A, TCP11, TDRD10, TENM2, TENT5B, TEX15, TFF3, TFR2, TG, TH, THBS4, THEMIS, THSD1, THSD7B, TJP3, TLL1, TMC4, TMEM108, TMEM116, TMEM119, TMEM150C, TMEM151B, TMEM163, TMEM35A, TMEM92, TMPRSS11A, TMPRSS2, TMSB15A, TNFAIP2, TNFSF18, TPPP3, TRHDE, TRIB2, TRIM2, TRIM58, TRIML2, TRPV6, TSKS, TSPAN10, TSPAN18, TSPAN7, TSPOAP1, TSPYL5, TTC28, TTLL11, TUBB2A, TXNRD1, UBD, UCHL1, UCP2, UGT1A6, UGT1A7, UGT1A8, UGT1A9, UGT2A1, UGT8, ULBP1, UPK1B, USP2, VCAM1, VEGFC, VIT, VSIG1, VSIG8, VTCN1, VWDE, WIF1, WNK2, WNT10A, WNT7A, WSCD2, YBX2, ZAP70, ZBED2, ZBTB18, ZBTB7C, ZDHHC2, ZFP42, ZFR2, ZG16B, ZMAT1, ZNF280B, ZNF474, ZNF541, ZNF667, ZNF853, ZSCAN18

Column: mmc3.xlsx-Downregulated-mRNA
Genes (620): AADAC, ABCA13, ABCA2, ABCA3, ABCC5, ACBD7, ACTL8, ADAM22, ADAM23, ADAMDEC1, ADCY5, ADD2, ADGRB1, ADH1C, ADH7, ADM2, ADRA2B, AFF2, AGR2, AKR1C1, AKR1C2, AKR1C3, ALDH1A1, ALDH1A2, ALDH1L1, ALDH3A1, ALOX15, ALX1, AMOT, AMY1A, ANKLE1, AOAH, AP3B2, APOC1, APOE, ARFGEF3, ARHGAP24, ARHGAP4, ARHGEF26, ARK2C, ARNT2, ASB9, ASPN, ASRGL1, ATP12A, ATP13A5, ATP2A1, ATP6V0E2, B4GALNT4, BANK1, BCAT1, BCL2, BDNF, BEND5, BEX2, BLK, BMP7, BTBD16, BTNL9, C1QTNF3, C20orf204, C3orf70, C6orf15, C7, C8G, CABYR, CACNA1B, CACNA1D, CACNA2D1, CACNB4, CAND2, CAPN14, CAPS, CBS, CCDC136, CCDC190, CCDC74A, CCDC74B, CCDC78, CCDC85A, CCL19, CCL26, CCN5, CCSER1, CD19, CD200, CD22, CD72, CD74, CD79A, CD79B, CEACAM5, CECR2, CEL, CELF6, CES1, CES3, CFAP92, CGN, CGREF1, CHDH, CHI3L1, CHIT1, CHPT1, CHRDL1, CHST6, CHST7, CHST9, CILK1, CILP, CLDN10, CLDN3, CLDN8, CLEC2L, CLGN, CLIC6, CLU, CMYA5, CNNM1, COCH, COL11A1, COL19A1, COL21A1, COL4A4, COLEC11, COLGALT2, COMP, CP, CPLX2, CPXM2, CR1, CR2, CRB2, CRMP1, CSMD1, CTCFL, CTSE, CTSS, CTTNBP2, CX3CL1, CXCL17, CXCR5, CYP11A1, CYP1B1, CYP26A1, CYP27A1, CYP2E1, CYP4F11, CYP4F3, CYP4X1, DACH1, DAPL1, DCHS2, DEPTOR, DIPK2A, DIRAS2, DLEC1, DLGAP1, DLX6, DMRT2, DMRT3, DMRTA2, DNASE1L2, DPT, DSG4, DUSP2, DYNC1I1, EGF, ELAPOR1, ELF3, ELN, EMID1, ENPP6, EPB41L1, EPCAM, EPHA7, EPHX1, EPS8, EPYC, ESPNL, ETV1, EYA1, EYA2, FA2H, FADS2, FAM171A1, FAM184A, FAM221A, FAM3B, FAT3, FAXC, FBN3, FBP1, FDCSP, FETUB, FGF12, FGF13, FGF14, FGF19, FGFBP2, FGFR2, FIBCD1, FMO3, FNDC5, FOXA1, FOXD3, FOXH1, FOXJ1, FREM2, FSTL4, FTL, FXYD6, FZD7, GABRB3, GABRP, GAGE2B, GAGE4, GARIN5B, GATM, GCHFR, GCLC, GCNT2, GDF15, GFRA3, GLB1L2, GLI1, GLS2, GLYATL2, GNAZ, GPAT2, GPC3, GPC4, GPLD1, GPR143, GPR160, GPRC5B, GPRC5D, GPX2, GRIN2A, GSTA1, GSTM2, GSTM3, GSTM4, GSTM5, GULP1, HAP1, HCLS1, HEY1, HHEX, HID1, HIF3A, HLA-DQA1, HLF, HOXA9, HOXB3, HPN, HS3ST4, HS3ST6, HSPB6, HYDIN, ICA1, ICAM4, IGFBP5, IGSF10, IGSF11, IKZF3, IL17RB, IL17REL, IL34, ILDR1, INA, INSM1, IQCN, IRAG2, IRS4, IRX6, ISM2, ISYNA1, ITGA11, ITGBL1, JAKMIP2, JAKMIP3, JCHAIN, KATNAL2, KCNE3, KCNH1, KCNH2, KCNJ10, KCNJ11, KCNK2, KCNS3, KEL, KIAA0319, KIF1A, KLHDC8A, KLHL23, KRT13, KRT15, KRT19, KRT20, KRT36, KRT7, KRT8, LEF1, LGALS4, LGI3, LILRB4, LIPH, LMO4, LONRF2, LOXL4, LRIG1, LRRC4, LRRN1, LTF, LUZP2, LYZ, M1AP, MANSC1, MAOB, MAP1B, MAP7D2, MCF2L, MDK, MECOM, MEGF10, MEI1, MEIOB, MERTK, MEX3A, MFAP4, MGAT3, MGST1, MLXIPL, MMP11, MORN3, MPPED1, MRAP2, MS4A1, MSI1, MTARC1, MUC13, MUC2, MUC20, MUC4, MUC5B, MUC6, MYB, MYCN, MYEF2, MYH11, MYH14, MYH7B, MYLIP, MYO3A, MYO5C, MYRF, NAALADL2, NCAM2, NEFH, NEXMIF, NKAIN2, NKX2-3, NKX3-2, NOS2, NPTXR, NR0B1, NR3C2, NR5A1, NRCAM, NRN1, NRTN, NRXN3, NSUN7, NTN1, NTRK2, NTS, NUP210, NUPR1, NWD1, OCA2, ODAM, OGN, OLFM1, OMD, OTX1, OXER1, OXGR1, P4HTM, PANX2, PARM1, PAX1, PBX1, PCDH19, PCDHA4, PCLO, PCOLCE2, PCP4, PCP4L1, PCSK2, PDE3B, PDE6B, PDGFRL, PDIA2, PEG10, PENK, PGD, PHGDH, PHYHD1, PI16, PIANP, PIK3AP1, PIK3R3, PIP5K1B, PIPOX, PIWIL2, PKDCC, PLA1A, PLA2G2D, PLAAT3, PLAC8, PLCB4, PLCE1, PLCH1, PLEKHG4, PLIN4, PLLP, PNCK, PNMA3, PODN, PODXL2, POMC, POU2AF1, POU2AF3, POU4F1, PPARG, PPM1H, PPP1R1B, PPP1R9A, PRELP, PRG4, PRKAA2, PRKD1, PRKX, PRND, PRR15, PRR15L, PRSS21, PTCH1, PTCH2, PTGIS, PTH2R, PTN, PTPRT, PXYLP1, PYGM, QRFPR, RAB42, RAB6B, RANBP17, RARB, RARRES1, RASL11A, RASSF9, RBP4, REPIN1, RGMA, RHBDL3, RHPN1, RIMKLA, RIPPLY3, RND2, RNF150, RNF183, RNF212, RNFT2, ROBO2, RORB, RPRM, SACK1E, SALL2, SAMD12, SBK1, SBSPON, SCGB1A1, SCGB2A1, SCIN, SCN2A, SCN9A, SCNN1A, SCUBE2, SCUBE3, SEPTIN3, SERPINB12, SERPINF1, SERPINI1, SFRP4, SHC4, SHISA2, SIGLEC8, SIX4, SKAP1, SLAIN1, SLC16A14, SLC27A2, SLC29A2, SLC29A4, SLC2A4, SLC35G1, SLC44A4, SLC47A1, SLC4A11, SLC60A1, SLC6A4, SLC7A2, SLC9A2, SLC9A4, SLCO4C1, SLIT2, SMC1B, SMOC2, SNX31, SOST, SOSTDC1, SOX2, SOX21, SOX30, SOX5, SPDYC, SPEF2, SPIB, SPIRE2, SPOCK3, SPP1, SPRR3, ST6GAL2, STAG3, STAP1, STK32B, STOX1, STXBP6, SULF1, SUSD4, SV2A, SV2B, SVIP, SYCP2, SYNDIG1, SYNE4, SYNGR3, SYNPO2, SYT2, SYTL5, TAF7L, TBX4, TCF15, TCHH, TCL1A, TCP11, TDRD10, TEX15, TFF3, TFR2, TG, THBS4, THEMIS, THSD7B, TJP3, TMC4, TMEM108, TMEM116, TMEM119, TMEM150C, TMEM151B, TMEM163, TMEM35A, TMPRSS11A, TMPRSS2, TMSB15A, TNFAIP2, TNFSF18, TRIB2, TRIM2, TRPV6, TSPAN18, TSPAN7, TSPOAP1, TSPYL5, TTC28, TXNRD1, UBD, UCHL1, UCP2, UGT1A6, UGT1A7, UGT1A8, UGT1A9, UGT2A1, UGT8, ULBP1, UPK1B, VCAM1, VTCN1, VWDE, WIF1, WNK2, WSCD2, YBX2, ZAP70, ZBTB18, ZBTB7C, ZDHHC2, ZFR2, ZG16B, ZMAT1, ZNF280B, ZNF541, ZNF667, ZNF853, ZSCAN18
